Source: Rummagene, which extracts columns of genes from supplementary tables. Genes are given as human symbols even where the study used another organism, and not in the table's order.

Genes (5): C2, C3, C4A, C5, C6
Column: main.nxml--Samples
Caption: DPM fiber and polystyrene were taken in a blender for proper mixing according to **Table 1**  Fiber and polystyrene content percentages in the compositeC1C2C3C4C5C6

Paper: PMC10598542
